Paper: PMC8050388 (part 4 of 4)
Gene lists read by software from the paper's tables and supplementary files (Rummagene). Names were converted to human gene symbols, whatever the organism studied; row order is not kept.

Column: mmc3.xlsx-DE_phospho_0_1_uM_starvation-Unnamed_4
Genes (1648): AAGAB, AAK1, AATF, ABCA2, ABCC5, ABCF1, ABL1, ABLIM3, ACACA, ACAP2, ACBD3, ACIN1, ACOX1, ADAM9, ADAR, ADAT1, ADCY9, ADD1, ADD3, ADGRG6, ADNP, ADPRS, AFAP1, AFDN, AFF4, AFTPH, AGFG1, AGGF1, AHCTF1, AHDC1, AHNAK, AHNAK2, AHSG, AIFM1, AJM1, AJUBA, AKAP1, AKAP10, AKAP11, AKAP12, AKAP17A, AKT1S1, ALDOA, ALG3, ALKBH5, ALS2, AMOTL1, AMPD2, ANAPC2, ANKHD1, ANKRD11, ANKRD17, ANKRD26, ANKRD34A, ANKS1A, ANLN, ANP32A, ANXA2, ANXA5, AP2A2, AP2B1, AP2M1, AP3B1, AP3D1, APBB1IP, APC, API5, APMAP, APPL1, ARAF, ARFGAP1, ARFGAP2, ARFGEF1, ARFGEF2, ARFIP1, ARHGAP1, ARHGAP12, ARHGAP21, ARHGAP23, ARHGAP29, ARHGAP31, ARHGAP35, ARHGAP39, ARHGAP45, ARHGAP5, ARHGEF11, ARHGEF17, ARHGEF18, ARHGEF2, ARHGEF28, ARHGEF40, ARHGEF5, ARHGEF6, ARID1A, ARID3A, ARL6IP4, ARMC10, ARMCX3, ARPC1B, ARPC5L, ARPP19, ARRB1, ARRDC3, ASAP1, ASAP2, ASCC2, ASF1A, ASPM, ASXL2, ATF2, ATG16L1, ATL1, ATN1, ATP11C, ATP13A3, ATP2B4, ATP5F1B, ATP5ME, ATP6V1H, ATP7A, ATP8A2, ATRIP, ATRX, ATXN1L, ATXN2, ATXN2L, BABAM1, BACC1, BACH1, BAG4, BAIAP2, BAP1, BASP1, BAZ1B, BAZ2A, BAZ2B, BBX, BCAR3, BCAS3, BCKDK, BCL2L12, BCL2L13, BCL9L, BCLAF1, BCLAF3, BCOR, BCR, BET1, BICD2, BICRA, BIN1, BIRC5, BLOC1S3, BLTP3B, BMPR2, BNIP2, BNIP3L, BOD1L1, BORCS6, BORCS7, BPHL, BPTF, BRAF, BRD2, BRD7, BRIX1, BTAF1, BTF3, BUD13, C17orf100, C2CD3, C2CD5, C8orf88, C9orf78, CAAP1, CAD, CALD1, CAMK2D, CAMSAP2, CAND1, CANX, CAP1, CAP2, CAPRIN1, CARHSP1, CARMIL1, CASKIN1, CASKIN2, CAST, CAV1, CAV2, CAVIN1, CAVIN2, CBL, CBX1, CBX3, CBX5, CC2D1A, CCAR2, CCDC102A, CCDC14, CCDC43, CCDC6, CCDC85A, CCDC86, CCDC88A, CCNB2, CCNH, CCNL1, CCNYL1, CD2AP, CD44, CDC37, CDC42BPA, CDC42EP3, CDC42EP4, CDCA3, CDCA8, CDK11A, CDK12, CDK13, CDK14, CDR2, CDR2L, CDS2, CEBPZ, CEND1, CENPC, CENPF, CENPU, CENPV, CEP104, CEP128, CEP131, CEP170, CEP170B, CEP63, CEP68, CEP76, CFAP97, CFL1, CHAF1A, CHAF1B, CHAMP1, CHCHD3, CHD1, CHD2, CHD4, CHD8, CHD9, CHEK2, CHLSN, CIAPIN1, CIC, CIRBP, CIRSR, CIT, CIZ1, CKAP4, CLASP1, CLASP2, CLASRP, CLIC1, CLIP2, CLK3, CLN3, CLNS1A, CLTC, CMTR1, CNBP, CNOT1, CNOT12, CNP, COASY, COBLL1, COIL, COLGALT1, COPA, COPB2, CPAP, CPD, CPNE3, CRACD, CREB1, CREBBP, CRTC3, CRYBG1, CRYBG3, CSNK1D, CSTF3, CTDP1, CTDSPL2, CTNND1, CTPS1, CTR9, CTTN, CTTNBP2NL, CTU2, CUX1, CWC22, CWC25, CWF19L2, CYBRD1, CYLD, CYS1, DBNL, DBR1, DCAF1, DCAF8, DCBLD1, DCP1B, DCTN2, DCTPP1, DDB2, DDX10, DDX21, DDX3X, DDX41, DDX42, DDX50, DEK, DENND4A, DENND4C, DENND6A, DENR, DFFA, DGCR8, DHX15, DHX16, DHX57, DIAPH1, DIDO1, DIP2A, DIP2C, DIS3L2, DKC1, DLC1, DLG1, DLG5, DLGAP4, DMD, DMXL1, DNAJA1, DNAJC1, DNAJC2, DNAJC21, DNM1, DNMT1, DNTTIP1, DOCK5, DOCK7, DOCK9, DOP1B, DOT1L, DPF2, DPP3, DPYD, DPYSL2, DPYSL3, DSC3, DST, DTNA, DUS3L, DUSP6, DUT, DVL3, DYNC1H1, DYNC1I2, DYNC1LI1, DYRK2, DZIP3, E2F5, EBAG9, ECHDC1, EDC3, EDC4, EEF1B2, EEF1D, EEF1G, EEF2K, EGFR, EHBP1, EHD1, EHD2, EI24, EIF1, EIF2AK2, EIF2S2, EIF3B, EIF3F, EIF3G, EIF4A3, EIF4B, EIF4EBP1, EIF4EBP2, EIF4ENIF1, EIF4G3, EIF4H, EIF5B, ELAC2, ELF1, ELOA, EMD, EMG1, EML3, EML4, EMSY, ENAH, ENGASE, ENO1, ENOX2, EP300, EP400, EPB41L1, EPHB2, EPN2, EPRS1, EPS15, EPS15L1, ERBIN, ERC1, ERCC6L, ERF, ERGIC3, ERRFI1, ESF1, ESS2, ESYT2, ETS1, EXOC1, EXOC7, EXOSC9, EZH2, FAAP100, FAM110A, FAM114A1, FAM117A, FAM169A, FAM171A1, FAM177A1, FAM193A, FAM219A, FAM76B, FARP1, FARP2, FAT1, FBF1, FBL, FBRS, FBXO9, FCHO2, FEN1, FERMT2, FGD1, FGD6, FILIP1L, FIP1L1, FKBP15, FKBP3, FLII, FLNA, FLNB, FLNC, FLYWCH1, FMN1, FMN2, FMNL2, FNBP1L, FNBP4, FNDC3B, FOSL2, FOXK1, FOXK2, FOXP1, FOXP4, FRA10AC1, FRYL, FSCN1, FTH1, FTSJ3, FUBP3, FUNDC2, FUS, FXR1, FXR2, FZR1, G3BP1, G3BP2, GAB1, GAB2, GAK, GALNT7, GAPDH, GAPVD1, GAS2L1, GATA1, GATAD2B, GBF1, GCC2, GCFC2, GFPT1, GFPT2, GIGYF2, GIT1, GIT2, GLRX5, GMPR2, GNAS, GOLGA4, GOLGB1, GOLIM4, GOLM2, GORASP1, GPAM, GPATCH11, GPATCH2, GPATCH4, GPATCH8, GPBP1L1, GPI, GPSM1, GRAMD2B, GRSF1, GRWD1, GSN, GTF2F1, GTF2F2, GTF2I, GTF3C1, GTF3C2, GTSE1, GVQW3, H1-10, H1-3, H1-4, H1-5, HASPIN, HDAC1, HDAC2, HDGF, HDGFL2, HEATR3, HEATR6, HECTD1, HERC1, HERC2, HIRIP3, HLA-A, HLTF, HMGA1, HMGB2, HMGN1, HMGXB4, HNF4G, HNRNPA0, HNRNPA1, HNRNPA2B1, HNRNPAB, HNRNPC, HNRNPD, HNRNPF, HNRNPK, HNRNPU, HNRNPUL1, HNRNPUL2, HP1BP3, HPS5, HRH1, HS1BP3, HSD17B4, HSP90AA1, HSP90B1, HSPA4L, HSPB1, HSPH1, HTATSF1, HTT, HUWE1, ICE1, IDH3G, IFIT5, IFT38, IGF2BP2, IGF2R, IGFBP3, IK, IL1RAP, ILF3, ILK, IMPDH2, INCENP, INF2, ING5, INO80B, INO80E, INPP5F, INPPL1, INTS3, INTS6, IP6K1, IQGAP1, IQGAP3, IQSEC2, IRF2BP1, IRF2BP2, IRF3, IRS1, IRS2, ITCH, ITGA3, ITGA4, ITGAV, ITPKB, ITPRID2, ITSN1, ITSN2, IWS1, JCAD, JMJD1C, JMY, JPT1, JRK, KANK2, KAT7, KATNIP, KCNB1, KCNMA1, KCNQ5, KCTD12, KCTD5, KDM1A, KDM3B, KDM5A, KDM5C, KHSRP, KIAA1217, KIAA1549L, KIAA1671, KIDINS220, KIF15, KIF1B, KIF20B, KIF23, KIRREL1, KLC1, KLC2, KMT2A, KMT2B, KMT2C, KMT2D, KNOP1, KPNA2, KRT1, KRT5, KSR1, KTN1, L1CAM, LARP1, LARP1B, LARP4, LARP4B, LARP6, LARP7, LAS1L, LAYN, LCOR, LDB2, LDLRAP1, LEMD2, LEMD3, LENG8, LEO1, LIG1, LIG3, LIMA1, LIMD1, LIMK1, LIN52, LIN54, LIPE, LMNA, LMO7, LMOD1, LNPEP, LNPK, LPGAT1, LPIN1, LPXN, LRCH3, LRP1, LRP4, LRRC47, LRRFIP1, LRRFIP2, LRSAM1, LRWD1, LSM14A, LUC7L3, LUZP1, LY75, LYAR, LZTS2, MACF1, MACIR, MAGEA10, MAGEC1, MAGED2, MAML2, MAMLD1, MAP1A, MAP1B, MAP1S, MAP2, MAP2K2, MAP2K4, MAP3K20, MAP4, MAP4K4, MAP7D1, MAPK3, MAPK8IP3, MAPKAP1, MAPT, MARCKS, MARCKSL1, MARK2, MAST1, MAST2, MAST3, MASTL, MATR3, MAVS, MBD1, MBIP, MBOAT2, MCM2, MCM3, MCM4, MCM9, MDC1, MDFIC, MECP2, MED12, MED13, MEF2A, MEF2D, MELK, MEN1, MEPCE, MET, METTL16, MFAP1, MFHAS1, MGA, MIA2, MIA3, MICAL2, MICAL3, MICALL1, MICALL2, MIDEAS, MIEF1, MIER1, MINDY2, MINK1, MIOS, MIS18BP1, MKI67, MKNK2, MLF1, MLPH, MMACHC, MORC2, MORC3, MOSPD2, MOV10, MPDZ, MPHOSPH10, MPHOSPH6, MPHOSPH8, MPHOSPH9, MPRIP, MPZL1, MRC2, MRE11, MSANTD2, MSANTD3, MSH6, MSL3, MTA1, MTCL1, MTCL2, MTDH, MTMR1, MTMR10, MTOR, MTPN, MTRES1, MTSS2, MVP, MYBBP1A, MYBL1, MYEF2, MYG1, MYH10, MYH9, MYLK, MYO18A, MYO5A, MYO9B, MYPN, MYPOP, MZT2B, N4BP1, NAB2, NACA, NACAD, NADK, NAF1, NAP1L4, NASP, NAV1, NAV2, NBEAL1, NBN, NCAM1, NCAPG, NCAPH, NCAPH2, NCK1, NCOA2, NCOA3, NCOR1, NCOR2, NDC1, NDRG1, NDUFB10, NEDD1, NEDD4, NEDD4L, NEMF, NES, NEXN, NF1, NFATC2, NFATC2IP, NFATC4, NFIA, NFIB, NFIC, NFIL3, NFIX, NFKB1, NFRKB, NHERF1, NHERF2, NHS, NHSL3, NIBAN1, NIBAN2, NIPBL, NKAP, NKTR, NLGN3, NME2, NOAZFP, NOL4L, NOL8, NOLC1, NOM1, NOP14, NOP2, NOP56, NOP58, NOTCH2, NPHP3, NPM1, NR2C2, NRBP1, NRBP2, NSD2, NSD3, NSFL1C, NSUN2, NT5C2, NUCKS1, NUCLEOLIN, NUDCD3, NUFIP2, NUMA1, NUP107, NUP153, NUP160, NUP205, NUP214, NUP35, NUP50, NUP88, NUP98, OBP2B, OCIAD1, OCLN, ODF2, OIP5, OSBP, OSBPL11, OSBPL3, OSBPL5, OSBPL7, OSBPL8, OSBPL9, OSTM1, OTUB1, OTUD4, PABIR1, PACS1, PACS2, PAFAH1B1, PAIP1, PAK2, PALM2AKAP2, PAM, PANK4, PARD3, PARP1, PARP11, PARP2, PATL1, PAXBP1, PAXX, PBRM1, PBX2, PBXIP1, PCBP1, PCBP2, PCDH7, PCM1, PCNP, PCNX3, PDAP1, PDCD4, PDCD5, PDCD6IP, PDCL, PDE4B, PDE8A, PDHA1, PDIA6, PDLIM4, PDS5B, PDXDC1, PDZD8, PEA15, PEAK1, PEX14, PFKL, PFKM, PFKP, PFN1, PGM1, PGM3, PHACTR4, PHC1, PHF1, PHF14, PHF2, PHF20, PHF3, PHF6, PHF8, PHIP, PHKA2, PHLDB1, PHLDB2, PHRF1, PI4KB, PIAS1, PIAS3, PIK3R2, PIKFYVE, PIMREG, PJA2, PKM, PKN1, PKN2, PKP4, PLCB4, PLCL2, PLEC, PLEKHA3, PLEKHA5, PLEKHG2, PLEKHG3, PLEKHO2, PLIN3, PLPP6, PML, PNKP, PNN, PNPLA2, PNPLA6, PODXL, POGZ, POLA1, POLA2, POLR1F, POLR1G, POLR2A, POM121, POU3F2, PPA2, PPFIA1, PPFIBP1, PPHLN1, PPIG, PPIP5K2, PPM1G, PPME1, PPP1R10, PPP1R12A, PPP1R12C, PPP1R18, PPP1R35, PPP1R7, PPP1R9B, PPP4R3A, PPP6R1, PPP6R3, PRAG1, PRCC, PRDM2, PRIMPOL, PRKAA1, PRKAB1, PRKAR2A, PRKCA, PRKCI, PRKDC, PRKRA, PROSER2, PRPF3, PRPF40A, PRPF6, PRPSAP2, PRR11, PRR12, PRRC2A, PRRC2B, PRRT3, PRRX1, PSD3, PSIP1, PSMA2, PSMD1, PTDSS1, PTGES3, PTGR2, PTPN1, PTPN11, PTPN12, PTPN13, PTPN14, PTPN2, PTPN21, PTPN22, PTPRA, PTPRK, PUM1, PUM3, PUS3, PVR, PWP1, PXN, PYCR2, QRICH1, QSER1, R3HDM1, RAB11FIP5, RAB12, RABEP2, RABGAP1, RABL6, RACGAP1, RAD18, RAD54B, RAF1, RAI14, RALBP1, RALGAPA1, RALY, RANBP1, RANBP2, RANBP3, RANGAP1, RAP1GAP2, RAPGEF6, RAPH1, RASAL2, RAVER1, RB1, RB1CC1, RBBP6, RBL2, RBM12B, RBM14, RBM15, RBM15B, RBM17, RBM25, RBM33, RBM34, RBM4, RBM6, RBM7, RBMS2, RBMX2, RBSN, RC3H2, RCOR1, RECQL5, RELCH, RELL1, REPS1, REPS2, RER1, RERE, RETREG2, RFC1, RFC4, RFFL, RFX1, RFX7, RGL3, RGS12, RIC8A, RIF1, RILPL1, RIN2, RIOK2, RMI2, RNASEH1, RNF113A, RNF126, RNF14, RNF20, RNF213, RNF214, RNF4, RNF8, ROBO1, ROCK2, RPA2, RPAP2, RPL18A, RPL3, RPL30, RPL32, RPL34, RPL36A, RPL37, RPL8, RPLP2, RPP38, RPRD1B, RPRD2, RPS17, RPS2, RPS20, RPS26, RPS6, RPS6KA3, RPS6KC1, RPS7, RRAGC, RRBP1, RREB1, RRM2, RRP12, RRP15, RRP1B, RRP8, RSF1, RSL1D1, RSRC2, RTF1, RTN3, RTN4, RUFY1, RUFY3, RUNX2, S100A13, SACS, SAFB, SAFB2, SAMD14, SAMD4B, SAMHD1, SAP30, SAR1A, SARS1, SART1, SASH1, SAXO6, SCAF1, SCAF11, SCAF4, SCAF8, SCAMP3, SCAMP4, SCARF2, SCD, SCG2, SCML2, SCRIB, SDAD1, SEC14L1, SEC16A, SEC22B, SEC23IP, SEC24B, SEMA4C, SENP2, SENP6, SEPTIN10, SEPTIN2, SEPTIN6, SEPTIN9, SERBP1, SERF2, SESN2, SET, SETBP1, SETD1A, SETD2, SETD5, SETDB1, SETMAR, SETX, SF1, SF3B1, SFMBT1, SFSWAP, SH2B3, SH3BP2, SH3BP4, SH3BP5L, SH3KBP1, SH3PXD2A, SHARPIN, SHB, SHROOM3, SIK3, SIPA1, SIPA1L1, SIPA1L3, SIRT1, SKA3, SLAIN2, SLC12A4, SLC16A2, SLC16A3, SLC1A5, SLC20A1, SLC25A3, SLC26A6, SLC2A1, SLC30A1, SLC35B2, SLC38A2, SLC39A6, SLC39A7, SLC41A3, SLC44A2, SLC4A2, SLC4A7, SLIRP, SLK, SLU7, SLX4, SMARCA4, SMARCA5, SMARCAD1, SMARCC2, SMC3, SMC4, SMC5, SMCR8, SMG7, SMG8, SMN1, SMPD4, SMTN, SNAI2, SNAP23, SNIP1, SNRNP70, SNRPC, SNTB1, SNTB2, SNW1, SNX17, SNX2, SON, SOX5, SP1, SP100, SP3, SPAG7, SPAG9, SPATA2L, SPATS2L, SPECC1, SPECC1L, SPEN, SPG11, SPIRE1, SPTAN1, SPTBN1, SPTBN2, SQOR, SQSTM1, SRBD1, SRFBP1, SRP72, SRPK1, SRRM1, SRRM2, SRRM5, SRRT, SRSF1, SRSF10, SRSF2, SRSF4, SRSF5, SRSF7, SRSF8, SRSF9, SSBP1, SSH1, SSH3, SSRP1, SSX2IP, ST13, STAG2, STARD3NL, STBD1, STEAP3, STIM1, STIP1, STK10, STK11IP, STK39, STMN1, STOM, STRN, STRN3, STT3B, STUB1, STX10, STX1B, STX7, SUB1, SUDS3, SUN2, SUPT5H, SUPT6H, SUPT7L, SURF6, SUZ12, SVIL, SYNJ2, SYNPO, SYNRG, SYTL5, TAB2, TAB3, TACC1, TACC2, TACC3, TAF2, TAF5L, TANC1, TANC2, TAOK1, TAOK3, TASOR, TASOR2, TBC1D10B, TBC1D12, TBC1D15, TBC1D17, TBC1D23, TBC1D2B, TBC1D4, TBC1D9B, TBX2, TCEA1, TCEAL3, TCF20, TCF25, TCF3, TCF4, TCOF1, TCP1, TCP11L1, TEAD3, TERF2IP, TEX2, TFEB, TFG, TFIP11, TGFBI, THRAP3, THUMPD1, THYN1, TIMELESS, TJAP1, TJP1, TJP2, TLK1, TMEM154, TMEM192, TMEM200A, TMEM214, TMEM230, TMEM245, TMEM51, TMEM87B, TMEM94, TMF1, TMPO, TMX1, TNRC18, TNRC6A, TNRC6C, TNS1, TNS2, TNS3, TOM1, TOM1L2, TOMM40, TOP1, TOP2A, TOP2B, TOR1AIP1, TOR1AIP2, TP53BP1, TP53BP2, TPD52L2, TPI1, TPR, TPRN, TRA2A, TRA2B, TRAM1, TRAPPC8, TRAPPC9, TRDN, TRIM16, TRIM28, TRIO, TRIOBP, TRIP10, TRIP11, TRIP12, TRMT1, TRPS1, TRPT1, TSC22D4, TSHZ3, TSSC4, TTC28, TTC33, TTC7B, TTI1, TTK, TTYH3, TUSC2, TWIST2, TXLNG, U2SURP, UBA1, UBA2, UBA3, UBAP2L, UBASH3B, UBE2I, UBE2O, UBE4B, UBFD1, UBL4A, UBLCP1, UBR4, UBR5, UBTF, UBXN1, UBXN7, UCK1, UCKL1, UIMC1, UNC13B, UNC45A, UNK, UQCRC2, UQCRH, URI1, USO1, USP1, USP10, USP11, USP14, USP15, USP24, USP28, USP32, USP33, USP36, USP45, USP47, USP5, USP8, UTP11, UTP14A, UTP20, UTP3, VARS1, VCAN, VCL, VCP, VDAC1, VDAC2, VEPH1, VEZF1, VEZT, VIM, VIPAS39, VKORC1, VPS13C, VPS13D, VPS4B, VPS50, WAC, WASF2, WASF3, WASHC2A, WBP11, WDFY3, WDHD1, WDR11, WDR4, WDR43, WDR44, WDR62, WDR7, WDR74, WDR75, WDR77, WDR81, WEE1, WIPF1, WIPF2, WIPI2, WNK1, WNK4, WRAP53, WRNIP1, WTAP, WWC1, WWC2, XAB2, XPC, XPO6, XRCC1, XRN2, YEATS2, YJU2, YJU2B, YME1L1, YTHDC1, YTHDC2, YY1, ZBED6, ZBTB1, ZBTB38, ZBTB7A, ZBTB8A, ZC3H11A, ZC3H13, ZC3H14, ZC3H15, ZC3H18, ZC3H4, ZC3H8, ZC3HC1, ZCCHC17, ZCCHC3, ZCCHC7, ZCCHC8, ZCRB1, ZDHHC5, ZEB1, ZEB2, ZFC3H1, ZFHX4, ZFP36L2, ZFP91, ZFYVE16, ZFYVE26, ZGPAT, ZHX1, ZKSCAN1, ZMYM2, ZMYM3, ZMYM4, ZNF106, ZNF142, ZNF185, ZNF207, ZNF217, ZNF239, ZNF24, ZNF263, ZNF280D, ZNF316, ZNF318, ZNF384, ZNF385D, ZNF397, ZNF444, ZNF48, ZNF512B, ZNF526, ZNF532, ZNF579, ZNF592, ZNF609, ZNF624, ZNF641, ZNF644, ZNF687, ZNF740, ZNF768, ZNF800, ZRANB2, ZSCAN29, ZSWIM8, ZYX, ZZEF1

Column: mmc3.xlsx-DE_phospho_0_1_uM_FBS-Unnamed_4
Genes (1390): AAK1, ABCA2, ABCF1, ABL1, ABLIM1, ABLIM3, ACIN1, ACLY, ACTN4, ACTR2, ACTR8, ADCY6, ADCY9, ADD3, ADGRG6, AFAP1, AFF4, AGGF1, AHCTF1, AHDC1, AHNAK, AHNAK2, AJUBA, AK2, AKAP1, AKAP10, AKAP11, AKAP12, AKAP13, AKAP6, ALDOA, ALG3, ALKBH5, AMOTL1, AMPD2, ANKLE2, ANKRD17, ANKRD50, ANKS1A, ANKS6, ANLN, ANXA2, AP1M1, AP3B1, AP3M1, API5, APIP, APMAP, ARFGAP1, ARFGEF1, ARFGEF2, ARHGAP1, ARHGAP10, ARHGAP12, ARHGAP17, ARHGAP18, ARHGAP21, ARHGAP23, ARHGAP29, ARHGAP31, ARHGAP35, ARHGAP39, ARHGAP45, ARHGAP5, ARHGEF10, ARHGEF11, ARHGEF12, ARHGEF17, ARHGEF2, ARHGEF26, ARHGEF28, ARHGEF40, ARHGEF5, ARHGEF7, ARID2, ARID5A, ARIH2, ARK2N, ARL6IP6, ARMC2, ARPP19, ARRB1, ASCC2, ASMTL, ASPM, ASXL2, ATAD2, ATF7IP, ATG2A, ATM, ATP2B1, ATP2B2, ATP2B4, ATP7B, ATRIP, ATRX, ATXN10, ATXN1L, ATXN2, ATXN2L, AVEN, B4GALT1, BAG3, BAHD1, BAZ1B, BAZ2A, BAZ2B, BBX, BCAR3, BCAS3, BCKDHA, BCKDK, BCL6, BCL9, BCL9L, BCLAF1, BCOR, BCORL1, BCR, BEND3, BLTP2, BMP2K, BNC2, BOD1L1, BORCS7, BPHL, BPTF, BRCA1, BRD2, BRD3, BRD7, BRD8, BRD9, BRI3BP, BSG, BTBD8, BUB1, C1QBP, C2CD2, C2CD2L, C2CD5, C8orf88, C9orf78, CABIN1, CABYR, CAD, CALD1, CAMK2D, CAMSAP2, CAP1, CAPRIN1, CASKIN1, CASKIN2, CASP4, CAST, CAV1, CAV2, CAVIN1, CAVIN2, CBL, CBX1, CBX3, CBX8, CC2D1A, CC2D1B, CCAR1, CCAR2, CCDC102A, CCDC190, CCDC43, CCDC82, CCDC86, CCDC88A, CCDC9, CCDC97, CCNE1, CCNK, CCNT1, CD2BP2, CD44, CDC25B, CDC37, CDC42BPB, CDC42EP3, CDC42EP4, CDCA2, CDCA3, CDCA5, CDCA7L, CDCA8, CDK11B, CDK12, CDK13, CDK14, CDK16, CDK5, CDR2, CDYL, CEBPB, CENPB, CENPC, CENPF, CEP131, CEP170, CEP170B, CEP55, CEP63, CEP68, CEP76, CERT1, CFAP410, CFL1, CHAF1A, CHAMP1, CHD2, CHD3, CHD4, CHD8, CHD9, CHEK2, CHRDL1, CIC, CIRBP, CIRSR, CKAP4, CLASP2, CLCC1, CLIC1, CLINT1, CLIP1, CLIP2, CLK2, CLMP, CLPTM1L, CNBP, CNNM3, CNOT12, COBLL1, COL18A1, COLGALT1, COPA, COPB2, COQ8A, COX4I1, CREB1, CREBBP, CRTC1, CRYBG1, CRYBG3, CSNK1G1, CSNK2B, CSPP1, CSTF2, CSTF2T, CTDSPL2, CTIF, CTNNA1, CTNNB1, CTNND1, CTTN, CTTNBP2NL, CTU2, CUX1, CYBC1, DAGLB, DAP, DAXX, DBNL, DCAF1, DCAF8, DCP1B, DCUN1D5, DDB2, DDX1, DDX10, DDX17, DDX18, DDX21, DDX3X, DDX41, DDX42, DDX46, DEK, DENND5B, DENND6A, DENR, DFFA, DGCR8, DHX15, DHX36, DIABLO, DIAPH3, DIDO1, DIP2B, DKC1, DLG4, DLG5, DLGAP4, DMD, DMXL1, DNAH9, DNAJC1, DNAJC21, DNAJC8, DNM2, DNMBP, DNMT1, DOCK10, DOCK6, DOCK7, DOK1, DOT1L, DPF2, DPYD, DPYSL2, DPYSL3, DROSHA, DSN1, DST, DTL, DUS3L, DYNC1H1, DYNC1LI1, DYNC1LI2, EDC4, EDF1, EEA1, EEF1B2, EEF1D, EEF2K, EEIG2, EGFR, EHBP1, EHBP1L1, EI24, EIF1, EIF2B4, EIF4B, EIF4ENIF1, EIF4G1, EIF4G3, EIF5B, ELK1, EMD, EML3, EML4, EMSY, ENAH, ENC1, ENTR1, EP300, EPB41L1, EPHA2, EPHB2, EPN1, EPRS1, EPS15, EPS8L2, ERBIN, ERCC6L, ERF, ERRFI1, ESF1, ETS1, EVA1B, EVI2B, EXOC1, EXOC7, EYA3, EZH2, FAM110A, FAM110B, FAM114A1, FAM117B, FAM131B, FAM133A, FAM169A, FAM171A1, FAM177A1, FAM53C, FAM91A1, FANCI, FARP1, FARP2, FASN, FAT1, FAT4, FBL, FBXL20, FCHO2, FEN1, FERMT2, FGD1, FGF5, FILIP1L, FKBP3, FLI1, FLII, FLNA, FLNC, FMN1, FMNL2, FNBP4, FNDC3A, FNDC3B, FNIP1, FOSL2, FOXK1, FOXO3, FOXP1, FOXP4, FRA10AC1, FRMD3, FRMD6, FRYL, FTH1, FTSJ3, FUBP1, FUBP3, FUNDC1, FUS, FXR2, FYCO1, G3BP1, G3BP2, GAK, GANAB, GAPDH, GAPVD1, GARRE1, GATAD2A, GBF1, GCC2, GCFC2, GCN1, GEMIN6, GFPT1, GGA3, GIGYF2, GIT1, GMPS, GNL1, GOLM2, GORASP1, GORASP2, GPALPP1, GPAM, GPATCH11, GPATCH8, GPBP1, GPBP1L1, GPR157, GPR39, GPRASP2, GRAMD1B, GRAMD2B, GSE1, GSK3B, GTF2A1, GTF2F1, GTF2I, GTF3C1, GTF3C2, GTSE1, GYS1, H1-10, H1-2, H1-3, H1-4, H1-5, HADHA, HAUS6, HDAC1, HDAC4, HDAC9, HDGF, HDGFL2, HEATR5A, HEATR6, HECTD4, HEPH, HERC2, HEXIM2, HIRIP3, HMGA1, HMGA2, HMGB1, HMGB2, HMGCS1, HMGN1, HMGN4, HNRNPA0, HNRNPA2B1, HNRNPAB, HNRNPC, HNRNPF, HNRNPK, HNRNPUL2, HP1BP3, HPS5, HS1BP3, HSD17B4, HSF1, HSP90AA1, HSPB1, HTATSF1, HTT, IDH3G, IFIT5, IGF2BP3, IGF2R, ILF3, IMPDH2, INCENP, ING1, ING5, INO80E, INPP5F, INSYN2B, INTS6, IQGAP1, IQGAP3, IQSEC2, IRF2BP2, IRF2BPL, IRS2, ITGAV, ITGB5, ITPR1, ITPRID2, JADE1, JADE3, JCAD, JMJD1C, JPT2, JUN, KANK2, KANSL2, KAT2B, KAT7, KCNB1, KCTD12, KDM1A, KDM3B, KDM5B, KHSRP, KIAA1143, KIAA1217, KIAA1671, KIF13A, KIF13B, KIF15, KIF18B, KIF1B, KIF20B, KIF23, KLC1, KLC2, KLF10, KMT2B, KMT2C, KMT2D, KPNA2, KRI1, KRT14, L1CAM, L3MBTL2, LARP1, LARP4B, LARP6, LARP7, LAYN, LBR, LCOR, LDB2, LDLRAP1, LEO1, LGALS3BP, LIG3, LIMA1, LIMD1, LIN37, LIN54, LMNA, LMNB1, LMO7, LMOD1, LPGAT1, LPIN2, LRCH3, LRRC41, LRRC47, LRRFIP1, LTN1, LUC7L3, LYAR, LYSMD1, LYST, MACF1, MACIR, MACROH2A1, MAD1L1, MAGEA10, MAGEC1, MAGED2, MAML1, MAML2, MAML3, MAP1A, MAP1B, MAP1S, MAP2K2, MAP2K4, MAP3K2, MAP3K3, MAP4, MAP7D1, MAPK14, MAPK8IP3, MARCKS, MARK2, MARK3, MAST2, MAST3, MAST4, MATR3, MAZ, MBD1, MBP, MCM3, MCM6, MCRIP1, MDC1, MEF2A, MEF2D, MELK, MEPCE, METTL16, MGA, MIA3, MICAL2, MICAL3, MICALL1, MICALL2, MIER1, MINK1, MKI67, MKNK2, MLF1, MPHOSPH10, MPHOSPH8, MPP1, MPP7, MPRIP, MPZL1, MRC2, MRTFA, MSL2, MTA1, MTA3, MTCL1, MTDH, MTM1, MTMR12, MTUS2, MVP, MYBBP1A, MYCBP2, MYH10, MYH9, MYLK, MYO18A, MYO9B, MZT2B, N4BP1, NAA30, NAB2, NADK, NANS, NAP1L1, NAP1L4, NAV1, NAV2, NAV3, NBAS, NBEAL1, NBN, NCAM1, NCAPG, NCAPH, NCBP1, NCKAP5L, NCOA6, NCOA7, NCOR1, NCOR2, NDC1, NDUFB4, NEDD4L, NEK4, NEK9, NELFA, NELFE, NES, NEU3, NFATC2, NFATC2IP, NFATC3, NFATC4, NFIA, NFIB, NFIC, NFIL3, NFRKB, NHEJ1, NHERF1, NHS, NHSL3, NIBAN2, NIFK, NIPBL, NMNAT1, NMT2, NOC2L, NOL8, NOLC1, NONO, NOP2, NOP56, NOP58, NOTCH2, NPHP3, NPHP4, NPM1, NR2C2, NR4A2, NRBP2, NRG1, NRP2, NSD2, NSD3, NSF, NSFL1C, NSUN2, NT5C2, NUCKS1, NUCLEOLIN, NUFIP2, NUMA1, NUP133, NUP153, NUP35, NUP58, NUP88, NUP98, NUSAP1, OCIAD1, OCLN, ODF2, OGFR, OIP5, ORC3, OSBP, OSBPL11, OSBPL1A, OSBPL3, OSBPL5, OSBPL8, OSBPL9, OSTF1, OTUD4, OXSR1, PABIR2, PABPN1, PACS1, PAFAH1B1, PAK1IP1, PAK2, PALM2AKAP2, PAM, PAN2, PANK4, PARD3, PARP1, PARVA, PATZ1, PAXIP1, PCBP1, PCBP2, PCDH9, PCF11, PCNP, PCNX3, PDAP1, PDCD4, PDE12, PDGFRA, PDGFRB, PDLIM7, PDS5A, PDS5B, PDZD8, PEX10, PEX16, PFDN4, PFKL, PGM1, PHACTR2, PHACTR4, PHF2, PHF20, PHF23, PHF3, PHF6, PHIP, PHKA1, PHKA2, PHLDA3, PHLDB1, PHLDB2, PHLPP1, PI4KB, PIBF1, PICALM, PIEZO1, PIGB, PIP4K2B, PITPNM2, PKD2, PKN2, PLEC, PLEKHA3, PLEKHA5, PLEKHO2, PLK4, PLPP6, PML, PNISR, PNKP, PNN, POGZ, POLA1, POLR1A, POLR1F, POLR2A, POM121, POP1, PPFIBP1, PPFIBP2, PPHLN1, PPIG, PPIL1, PPIL4, PPIP5K1, PPM1G, PPM1J, PPP1R10, PPP1R12A, PPP1R12C, PPP1R13L, PPP1R35, PPP1R9A, PPP1R9B, PPP2R5D, PPP3CA, PPP6R1, PPP6R3, PRAG1, PRC1, PRDM10, PRKAA1, PRKAR1A, PRKAR1B, PRKAR2A, PRKCD, PRKCI, PRKD3, PRKDC, PRMT6, PRPF3, PRPF40A, PRRC2A, PRRC2B, PRRC2C, PRRT3, PRRX1, PSD3, PSIP1, PSMD11, PSMD2, PSMD5, PSME3, PTGES3, PTK2, PTPN12, PTPN13, PTPN21, PTPN22, PTRH2, PUM1, PUM2, PUM3, PURB, PWP1, PXDN, PXN, QRICH1, QSER1, QTRT1, R3HDM2, RAB11FIP1, RAB11FIP5, RAB12, RAB23, RAB3B, RAB3GAP1, RAB7A, RABL6, RAD21, RAD50, RAD51AP1, RAD54B, RAD9A, RAF1, RALGAPA1, RALGPS2, RALY, RANBP1, RANBP2, RANBP3, RAP1GAP2, RAPGEF2, RAPGEF6, RAPH1, RASA1, RASAL2, RASSF8, RB1, RBBP6, RBL1, RBL2, RBM10, RBM12B, RBM14, RBM15B, RBM17, RBM20, RBM23, RBM25, RBM34, RBM39, RBM4, RBM5, RBM7, RBMX, RBMX2, RC3H2, RCN2, RCOR2, REEP3, REPS1, REST, RETREG2, REV3L, REXO1, RFC1, RFC4, RFFL, RFX1, RIC1, RIF1, RILP, RILPL1, RIN1, RIOK2, RMDN3, RMI1, RMP64, RNF126, RNF169, RNF181, RNF2, RNF20, RNF214, RNF4, ROBO1, RPA1, RPA2, RPE65, RPL14, RPL18A, RPL24, RPL3, RPL34, RPL36A, RPL7A, RPLP0, RPP38, RPS2, RPS6, RPS6KA1, RPS6KA3, RPS6KA6, RRAD, RRAGC, RRBP1, RREB1, RRM2, RRP12, RRP15, RRP1B, RRP36, RRP8, RSBN1, RSF1, RSL1D1, RTEL1, RTF1, RTKN, RTN3, RUBCN, RUFY3, RYBP, SACS, SAFB, SAMD14, SAMD4A, SAMHD1, SAR1A, SART1, SASH1, SBNO1, SCAF1, SCAF11, SCAMP2, SCAMP3, SCARF2, SCG2, SCML2, SCRIB, SEC22B, SEC31A, SEC61B, SEC63, SECISBP2L, SELENOS, SENP7, SEPTIN6, SEPTIN7, SEPTIN9, SERBP1, SERF2, SET, SETBP1, SETD2, SETDB1, SETX, SF3B1, SF3B2, SFPQ, SFSWAP, SGCB, SH2B3, SH2D5, SH3BP2, SH3KBP1, SHARPIN, SHB, SHC1, SHROOM3, SIK3, SIPA1, SIPA1L1, SIPA1L3, SKIL, SLC12A4, SLC16A3, SLC1A5, SLC2A1, SLC44A2, SLC4A1AP, SLC6A15, SLC7A6OS, SLC9A1, SLC9A7, SLIRP, SLK, SLTM, SMARCA4, SMARCA5, SMARCAD1, SMARCC1, SMC3, SMC4, SMC5, SMPD4, SMTN, SNAI1, SNAP23, SNIP1, SNRNP27, SNRNP70, SNRPA, SNRPA1, SNW1, SNX29, SNX6, SON, SORBS3, SOWAHC, SP100, SP110, SP4, SPAG9, SPATS2, SPDL1, SPECC1, SPEN, SPIRE1, SPTAN1, SPTBN1, SQSTM1, SRFBP1, SRP68, SRRM1, SRRM2, SRSF1, SRSF11, SRSF2, SRSF9, SSB, SSRP1, SSX2IP, STAG2, STARD3NL, STIM1, STING1, STIP1, STK11, STK11IP, STK38, STK4, STX12, STX4, STXBP5, SUB1, SUFU, SUGP2, SUMO1, SUN2, SUPT16H, SUPT6H, SVIL, SYDE1, SYMPK, SYNE1, SYNE2, SYNJ1, SYNJ2, SYNM, SYNPO, SYT11, SZRD1, SZT2, TACC2, TAF12, TAGLN2, TALDO1, TANC1, TANC2, TAOK2, TASOR, TBC1D10A, TBC1D10B, TBC1D17, TBC1D23, TBC1D4, TBC1D5, TBX2, TCEA1, TCEAL3, TCF12, TCF3, TCF4, TCOF1, TDRKH, TEAD3, TECPR2, TECR, TERF2IP, TEX2, TFAP4, TFDP2, TFIP11, TGFB1I1, TGOLN2, THRAP3, THUMPD3, THYN1, TIGAR, TIMM8A, TJAP1, TJP1, TJP2, TLE1, TLK2, TLN1, TMCC3, TMEM131, TMEM154, TMEM160, TMEM230, TMEM245, TMEM40, TMEM51, TMEM63B, TMPO, TMX1, TNRC18, TNRC6A, TNS1, TNS2, TNS3, TOB1, TOM1L1, TOM1L2, TOP1, TOP2A, TOP2B, TP53BP1, TP53BP2, TP53INP1, TPD52L2, TPM1, TPR, TPX2, TRA2A, TRAF7, TRAM1, TRAM2, TRIM25, TRIM28, TRIM33, TRIM56, TRIO, TRIP11, TRIP4, TRMT11, TRPS1, TRRAP, TSC1, TSC22D4, TSEN34, TSHZ3, TSLIG2, TTC28, TTC33, TTF1, TTK, TUT4, TUT7, TWIST2, TXLNG, TXNDC9, TXNRD3, U2AF2, U2SURP, UBA2, UBA3, UBAP2L, UBASH3B, UBE2J1, UBE2O, UBE2V1, UBE4B, UBL7, UBR4, UBR5, UBR7, UBTF, UBXN1, UBXN7, UFD1, UHRF1, ULK1, USP1, USP10, USP15, USP20, USP24, USP28, USP33, USP36, USP42, USP45, UTP11, UTP14A, UTP18, UTP6, VARS1, VASP, VCL, VCP, VDAC1, VEPH1, VEZF1, VIM, WASHC4, WDCP, WDHD1, WDR20, WDR33, WDR4, WDR44, WDR62, WDR75, WDR89, WEE1, WIPF1, WIPF2, WNK1, WRAP53, WRNIP1, WWC3, XPC, XPO6, XRN1, XRN2, YAP1, YBX1, YJU2B, YTHDC2, YTHDF2, YTHDF3, YWHAG, YWHAZ, ZBED6, ZBTB1, ZBTB48, ZBTB7A, ZC3H11A, ZC3H13, ZC3H14, ZC3H18, ZC3H7A, ZC3H8, ZC3HAV1, ZC3HC1, ZCCHC17, ZDHHC5, ZEB1, ZEB2, ZFC3H1, ZFP91, ZGPAT, ZHX1, ZKSCAN1, ZMYND8, ZNF106, ZNF185, ZNF207, ZNF217, ZNF219, ZNF24, ZNF263, ZNF316, ZNF318, ZNF362, ZNF385D, ZNF397, ZNF460, ZNF462, ZNF469, ZNF512B, ZNF521, ZNF555, ZNF579, ZNF592, ZNF609, ZNF644, ZNF660, ZNF740, ZNF768, ZNF787, ZNF800, ZNF853, ZNRF2, ZRSR2, ZSCAN29, ZYX
